Paper: PMC10800076
Source: Rummagene, which extracts columns of genes from supplementary tables. Genes are given as human symbols even where the study used another organism, and not in the table's order.

Column: 13578_2023_1179_MOESM2_ESM.xlsx-Table_S6-Table_S6_Genes_name_and_primers_used_in_qRT-PCR
Genes (24): ACADL ACADM ACOX1 ACTB ADIPOQ AZGP1 CD36 CPT1A CPT1B DIO2 FABP4 IL6 LDHA LDHB LEP MIIP PLIN1 PPARGC1A STT3A STT3B TBX1 TNF TNFRSF9 UCP1
